Paper: PMC4884935
Gene lists read by software from the paper's tables and supplementary files (Rummagene). Names were converted to human gene symbols, whatever the organism studied; row order is not kept.

Column: oncotarget-07-7497.nxml--Unnamed_0
Caption: links for CT group and 300 genes and 629 links for DS group. A 0.99**4**  Transcriptional modules (communities), HH genes, and miRNA interactions in DS-CO networkGeneATP5ECCNICHCHD3GPR31KIAA1715MIER3MOBKL1ANCAPH2TMOD4ZMYM1ZNF625ATPIF1EXOSC9LRRFIP1RBM4TAF1ATPM3PHF20L1SEMA4FZNF792DPP8PHC1WHSC1IGF2ASHSPG2RPS2PRPF4BMAP4IPWC22orf41ST13
Genes (29): SEMA4F, ATP5F1E, EXOSC9, MIER3, MAP4, ST13, GPR31, TAF1A, NCAPH2, TPM3, TMOD4, PRP4K, PHC1, LNPK, RBM4, ZMYM1, RPS2, DPP8, NSD2, SYCE3, ATP5IF1, PHF20L1, ZNF792, CHCHD3, LRRFIP1, CCNI, MOB1B, ZNF625, HSPG2
